Paper: PMC10905160
Gene lists read by software from the paper's tables and supplementary files (Rummagene). Names were converted to human gene symbols, whatever the organism studied; row order is not kept.

Column: CNR2-7-e2007-s002.docx-0-ID
Genes (30): AGER, AIM2, BCL2, CALR, CASR, CGAS, CLEC4E, CLEC7A, FPR1, FPR2, HMGB1, HMGN1, HSP90AA1, HSPA4, IFIH1, IL1A, IL33, NLRP3, P2RX7, P2RY2, PANX1, PPIA, RIGI, ROCK1, TLR2, TLR3, TLR4, TLR7, TLR9, TREM1
